Paper: PMC8581576
Source: Rummagene, which extracts columns of genes from supplementary tables. Genes are given as human symbols even where the study used another organism, and not in the table's order.

Column: mmc12.xlsx-Sheet1-symbol
Caption: the whole genome screen using 0.2 μM JQ1 (Figure 3B; Tables S9, S10, and **S11**)  Table S11. Mini-pool CRISPR Hits conferring resistance to HCT116 cells grown in 0.2 μM JQ1 compared to untreated (Q3 > 2 & RSA.Up < -2), related to Figure 3B- top right panel
Genes (13): ARL16 CSNK1A1 DUSP2 E2F7 EDN1 EFR3A GET1 H1-4 KYNU RANGRF SOX12 TUBE1 TUT7

Column: mmc10.xlsx-Sheet1-symbol; mmc7.xlsx-Sheet1-symbol
Caption: resistance previously found in the whole genome screen using 0.2 μM JQ1 (Figure 3B; **Tables S9**)  Table S9. Mini-pool CRISPR 0.2 μM JQ1 screening data (untreated_vs_plasmid; JQ1_vs_untreated; JQ1_inactive_vs_untreated), related to Figure 3B -top panels
Genes (540): AADAC AATF ACY3 ADAMTS1 ADRM1 AFF1 AGPAT2 ALG14 ALKBH6 ALMS1 ANGPTL4 ANKRD49 AP2M1 APIP ARL16 ARL6IP1 ARMS2 ARRDC3 ASCL1 ASPRV1 ATF1 ATF2 ATF5 ATG2A ATG3 ATP2C1 ATP6AP2 ATXN7L1 AWAT2 AXIN1 B4GALNT3 BATF BBS9 BCAS2 BCL3 BCL9 BDNF BEND6 BHLHE40 BICDL2 BRD2 BRD3 BRD4 BTD C1orf159 C9orf50 CAB39 CALHM6 CALML3 CARS2 CCDC117 CCDC177 CCDC180 CCDC191 CCDC50 CCDC90B CCM2L CCN1 CD44 CDAN1 CDC37L1 CDC73 CDK2AP2 CDK8 CDKN1A CEACAM19 CEBPB CEBPZ CENPO CEP350 CEP43 CFL1 CHCHD10 CIAO2A CIT CLDND2 CLU CMTM3 COA6 COL13A1 COL17A1 COL18A1 COL1A1 COL22A1 COL4A1 COL5A1 COL8A1 COL9A2 COMMD3 COMMD8 COX14 CRACD CRKL CSF2 CSNK1A1 CSRNP2 CTDP1 CTDSPL2 CTPS1 CXCL1 DACT3 DAP DAZAP2 DBF4B DDR1 DDR2 DENND10 DGAT1 DGKD DHCR24 DHDDS DNAH1 DNAI2 DNAJB8 DNAJC8 DRAM1 DSCC1 DSG4 DUSP1 DUSP2 DUSP5 E2F1 E2F2 E2F4 E2F5 E2F7 E2F8 EDN1 EEF1B2 EFR3A EGR1 EIF2B1 EIF4ENIF1 ELF5 ELK3 ELOF1 ELP4 EMC3 EME1 ENDOD1 EPAS1 EPO ERF ERGIC2 ERICH6B ERMP1 ESF1 ESRRA ETS1 EXOC4 EXOSC4 EXOSC7 FAM110B FAM110D FANCM FERMT1 FERMT2 FGFBP1 FGFR1 FH FMNL2 FOS FOSL1 FOSL2 FOXM1 FSTL3 FZD9 GABARAP GABPA GABPB1 GAS2L2 GBA2 GDF10 GET1 GFI1 GIGYF2 GIPC2 GJA5 GLRX5 GMEB1 GNA11 GNA13 GOLGB1 GPHN H1-4 H2AC11 H2AC18 H2AC19 H2AC20 H2AC25 H2AC6 H2AC7 H2AC8 H2BC11 H2BC18 H2BC21 H2BC26 H3C10 H3C14 H3C15 H3C8 H4C14 H4C15 H4C16 H4C8 HABP4 HAS2 HAUS5 HBEGF HDDC2 HDGFL1 HECTD1 HENMT1 HERC5 HES1 HES3 HEXIM1 HMMR HNRNPA1 HOXA9 HOXC10 HYPK ICMT IFI16 IFI44 IFIH1 IFIT1 IFIT3 IGFLR1 IL17B IL1A IL20 IL33 IL6 ING3 INTS10 INTS13 IQCC IQCF6 IQCJ-SCHIP1 IRF1 IRF2 IRF5 IRF6 IRF7 IRX2 ITGA1 ITGA10 ITGA2 ITGA3 ITGA4 ITGA5 ITGA6 ITGA9 ITGAV ITPRIP IVL JAM2 JPH1 JUN JUNB JUND KANSL3 KCTD19 KEAP1 KLC4 KLF3 KLF5 KLF7 KLHL35 KRAS KRT1 KRT14 KRT15 KRT19 KRT27 KRT3 KRT40 KRT5 KRT75 KRT76 KRTAP24-1 KRTAP5-3 KYNU LAD1 LAMC1 LAMTOR2 LAMTOR4 LARGE1 LAX1 LEF1 LEO1 LIFR LIN54 LIPT1 LRRC71 LRRC73 LRRC75B MAFF MAGEF1 MAP2 MAP2K3 MAP2K6 MAP3K4 MAP3K7CL MAP7D3 MAPK14 MAPK4 MARS2 MAZ MEAF6 MED15 MEF2D MGAT4B MITF MMP1 MOSPD3 MPP2 MRFAP1 MRGBP MRPL34 MRPL4 MRPL52 MSLN MTCL2 MYADML2 MYC MYDGF MYOC MYOCD NCBP3 NCKAP1 NDFIP2 NDUFAB1 NELFA NELFB NEU1 NEUROD2 NFE2L2 NFKB1 NFKBIE NFKBIZ NFYA NFYB NOVA2 NPAT NPIPA1 NPIPA2 NPIPA3 NR3C1 NSMAF NSMCE4A NTN5 NUAK2 NUBPL NUDCD2 NUMA1 NUP205 OCSTAMP ODF2 OR13H1 OR5C1 OR6C6 OR6X1 OR7D2 OTUD5 OTUD6B PACC1 PAXIP1 PCBP2 PCID2 PDCD10 PDCD2 PEG10 PELO PGAP2 PIRT PISD PITPNA PLCB1 PLCG2 PLCH2 PLCL1 PLK1 PLK2 PLPPR4 PNRC1 PODXL2 POP4 POU2F2 PPP1CA PPP1R10 PPP1R2 PPP1R21 PPP2CA PPP2R2D PPP2R3C PPP3CC PPT2 PRDM1 PRM1 PROK2 PRRC1 PSMC1 PTAR1 PTEN PTK7 PTPN1 PTPN23 PURG PYY RABL6 RAF1 RANGRF RAPGEFL1 RB1 RBM27 RCC1L RCN1 RELA RELB RETSAT RIC8A RILPL1 RPAP1 RPLP2 RPS15A RPS18 RPS7 RPUSD4 RSAD1 RUBCNL RUNX1 SAC3D1 SAMD4B SARNP SCHIP1 SDC4 SERINC4 SERPINE1 SGK1 SHOX2 SIVA1 SLC13A1 SLC25A1 SLC25A39 SLC25A41 SLC25A42 SLC25A46 SLC4A5 SLFN11 SLFN12 SMAD3 SMARCC1 SNAI2 SNRNP27 SOX12 SOX15 SOX4 SOX9 SP4 SPINK6 SPINT1 SPRY2 SRP68 STAT1 STAT2 STOML1 SUN3 SURF1 TAF1 TAF1C TARDBP TBK1 TBKBP1 TBL2 TCAP TCEA1 TCP11X2 TEAD1 TELO2 TET3 TFAP2A TFAP2B TFDP1 TFRC TGFBI TGFBRAP1 TGIF1 THAP12 THRAP3 TIMM10 TIPRL TM7SF3 TMED10 TMEM131 TMEM165 TMEM44 TMIE TNF TNFAIP3 TP63 TRAF2 TRAPPC14 TRAPPC6A TRIB1 TRIM32 TRIM47 TRIM6-TRIM34 TSC22D2 TSC22D3 TSC22D4 TSEN15 TTPAL TUBE1 TUT7 TXNIP TYW3 UBA5 USP37 VCF1 VCP VDR VEZT VPS28 VPS53 WDR17 WDR24 WIPF1 XAF1 XBP1 YBX1 YIPF3 ZBTB7A ZBTB7B ZFAT ZFP36L1 ZFP57 ZNF580 ZNF581

Column: mmc6.xlsx-Sheet1-symbol
Caption: 314 genes conferred sensitivity (Figure 1B; Table S4) and 301 genes resistance (Figure 1B; **Table S5**)  Table S5. Whole genome CRISPR Screen Hits (301 hits) conferring resistance to HCT116 cells grown in 0.2 μM JQ1 compared to untreated (Q3 > 2 & RSA.Up < -2), related to Figure 1B- top right panel
Genes (298): ABCA1 ACTB ADAM33 ADAMTS12 AKIP1 ALG1 ALG10B ALG2 ANKRD49 ANTXR2 ANXA2R AP1S2 ARL16 ARL6IP4 ARMC6 ASCL1 ATG3 ATIC ATP1A1 ATP6AP2 ATP6V0C AVPR1A BEND6 BEST4 BICD2 BSPRY C1orf159 C3orf52 CACNA2D2 CAPN12 CAPRIN1 CARMIL1 CBLN3 CCDC174 CCDC177 CCDC180 CCL22 CCT2 CD320 CDAN1 CDIPT CDK2AP2 CDK8 CEACAM19 CENATAC CENPC CHERP CHORDC1 CIAO3 CIT CIZ1 CLPB CMTM3 COL6A1 COMMD3 COMMD8 COPG1 CPSF1 CPXM2 CRX CSNK1A1 CSNK1D CSRNP1 CT45A10 DACT1 DACT3 DCAF1 DCAF8L2 DCTN5 DLX4 DNAH1 DNAJC9 DRC5 DTX2 EDEM2 EFR3A EIF2D EIF2S1 EIF6 ELP4 EME1 ERAS EXOC4 EXOSC4 EXOSC7 FAHD1 FAM171A1 FAM227B FBXO46 FBXO48 FKBP15 FNDC9 GAPDH GAS2L2 GDF10 GET1 GGACT GINS2 GINS4 GIPC2 GP1BA GPHN GPR135 GPR37 GPR39 GPR45 GRM2 GRP H3C8 HBEGF HDAC3 HECA HECW2 HIP1R HNRNPA1 HNRNPC HNRNPM HOXA9 HSCB HSD11B2 HSD17B10 HSF2 HSPD1 HYPK IKBKE IMMT IMP3 IMPG2 INSRR INTS3 ITPRIPL1 JUNB KANSL3 KATNA1 KCNA6 KDM5C KHK KIFBP KLHL35 KMT2D KRT76 KRTAP3-3 KRTAP4-8 LRRC3C MAK16 MAP3K1 MAP7D3 MAU2 MBTPS2 MCM3AP MFNG MKS1 MMP11 MOCS3 MPP1 MPP2 MROH9 MRPL14 MRPL4 MRPL43 MTBP MTRF1 MYBL2 MYBPC3 MYDGF MYO19 MYPOP NAGK NBPF10 NCAPH NCBP3 NDUFAB1 NECAB3 NOL6 NOS1 NPAT NPIPA1 NPRL2 NSDHL NSMCE4A NTN5 NUDCD2 NUP205 NUP35 OTUD6B PBXIP1 PCBP2 PCID2 PDCD5 PDK2 PELP1 PGD PIANP PITPNA PLAAT2 PNKP PNPLA3 POC5 PODXL2 POLD2 POLR3H PPP1R11 PRCC PRDX3 PRKRIP1 PRPF8 PRR3 PRRC2B PRSS53 PSMG2 RAB3IL1 RAD54L RAF1 RANBP2 RANGRF RAPGEFL1 RASL11A RBBP4 RETSAT RIPOR1 RPAP1 RPL11 RPL23A RPP30 RPS16 RPUSD4 RSAD1 RXRB SCAND1 SCFD1 SERINC4 SFRP2 SHOX2 SLAMF1 SLC12A9 SLC22A31 SLC25A39 SLC2A4 SLC35G1 SLC4A5 SLC7A3 SMIM18 SMPD2 SPATA31D1 SPNS2 SPZ1 SRFBP1 SRP68 SSTR5 STAT4 STEAP3 STOML2 SUCLG1 SZRD1 TBL2 TCAP TCP1 TELO2 TEPSIN TGFBRAP1 TGIF2-RAB5IF TIMM10 TM6SF2 TM7SF2 TM7SF3 TMEM229B TNFRSF13C TPI1 TPP1 TRAF5 TRAPPC5 TRAPPC6A TRIM32 TRIM47 TRIM6-TRIM34 TRIM62 TRIM72 TSHZ2 TUBE1 TUBGCP2 TUT7 TVP23C U2SURP USPL1 VEZT VIM VPS53 YIF1A YIPF2 YIPF3 ZBTB17 ZBTB7A ZCRB1 ZFP36L1 ZIC2 ZNF488 ZSCAN25 ZSWIM8

Column: mmc4.xlsx-Sheet1-symbol
Caption: 1B; Table S2 and 396 genes conferred JQ1 resistance (increased cell proliferation) (Figure 1B; **Table S3**)  Table S3. Whole genome CRISPR Screen Hits (396 hits) conferring resistance to HCT116 cells grown in 1 μM JQ1 compared to untreated (Q3 > 2 & RSA.Up < -2), related to Figure 1B -bottom right panel
Genes (391): ABCC2 ACP7 ACTA1 ACTR2 ACTR3 ACTR6 ADM5 ADSL AFF1 AFG3L2 AHCYL1 AIP AKR7A2 ALG11 ALG14 AMD1 ANKRD49 AQP2 ARHGEF33 ARL6IP1 ARMC6 ARPC4 ASCC1 ASCL1 ATMIN ATP5F1A ATP5F1B ATP6AP1 ATP6AP2 ATP6V0C ATP6V1F ATXN7L3 AWAT2 BAZ1B BUD23 C2 CA12 CABLES1 CARM1 CCDC191 CCDC27 CCDC74A CCT2 CD22 CDK2AP2 CDK8 CDKN1A CDT1 CDV3 CEBPB CENPV CHCHD1 CHERP CIAO2A CIAO3 CIDEB CIT CLDND2 COMMD3 COMMD8 CPNE3 CRAMP1 CRKL CSNK1A1 CST1 CTPS1 CTRC CYFIP1 CYP26B1 CYP2B6 DACT3 DAP3 DBF4B DCTN3 DDX49 DENND10 DMRTA1 DNAJC30 DOP1A DPF2 DSEL DSP EFR3A EHD2 EIF2AK3 EIF3A ELAC2 ELAPOR1 ELF2 ELL ELOB ELP4 EMC3 EME1 ENO1 EPRS1 ERCC2 ERGIC2 ERICH6B ERMP1 ESRP1 EXD2 EXOC4 EXOSC4 EXOSC7 FAHD1 FARS2 FAU FDPS FGR FKBPL FOLR1 FOXF1 FRS3 G6PD GADD45GIP1 GAR1 GDF5 GET1 GFY GJD2 GMEB1 GNA11 GNA13 GNRH2 GPALPP1 GPHN GPI GPR137C GPR153 GRP GSE1 GTPBP3 H1-4 H2BC13 HAX1 HDGFL1 HECA HECTD1 HERC5 HES3 HK2 HMOX1 HNRNPA1 HSD17B12 HTRA1 ICMT IFFO1 IFT57 IGFL4 IL17C IMPA1 IMPG2 INCA1 IPO4 IQCC JUND KANSL3 KCMF1 KHDC4 KLHDC8A KLHL35 KRI1 KRT3 KRTAP19-3 KRTAP3-3 LAMTOR2 LAMTOR3 LAMTOR4 LARS2 LPAR2 MAP2K3 MAP3K4 MAPK14 MARK1 MARS2 MATN2 MAX MBNL1 MBTD1 MBTPS2 MCM5 MCM7 MCMBP MED23 MIMS1 MIPEP MLST8 MMP26 MOB4 MRPL18 MRPL23 MRPL3 MRPL34 MRPL4 MRPL42 MRPL47 MRPL52 MRPL55 MRPL57 MRPS10 MRPS11 MRPS14 MRPS33 MRPS35 MTOR MVB12A MYC MYD88 MYDGF MYO19 NBPF11 NCBP3 NCDN NCKAP1 NDUFAB1 NEUROD2 NOG NOVA2 NPIPA1 NSMCE4A NT5DC3 NUBPL NUDCD2 OPA1 OSTC PACC1 PARD6B PARN PCDH12 PCNA PDCD2 PELO PFDN5 PGD PGP PHIP PIK3CA PITRM1 PKLR PLA2G5 PLPPR4 PMM2 PNKP PODXL2 POLR1C POLR1F POP4 POU4F3 PPIAL4D PPP1R10 PPP1R2 PRELID1 PRKD3 PRPF18 PRPH PRR3 PSORS1C2 PTAR1 PTK2 PUS1 PWP2 QRFPR RAB27B RAD54L RAF1 RANGRF RBMX2 REG1A RETREG3 RETSAT REXO2 RHEB RIC8A RIN3 RLF RNGTT RPF2 RPL11 RPL18A RPL23A RPL24 RPLP0 RPP25L RPS15A RPS16 RPS8 RPUSD4 RRAGA RRS1 RSAD1 RTL6 RTTN RYR2 SAMD4B SARAF SCAP SCRIB SCRN2 SEPTIN5 SERAC1 SERINC4 SF3B3 SFRP1 SGSM2 SHCBP1L SHROOM1 SLC13A2 SLC16A5 SLC22A16 SLC22A31 SLC25A22 SLC26A9 SLC30A9 SLC35A5 SLC35B1 SLC35G1 SLC39A7 SLC46A2 SLC4A1 SLFNL1 SMARCD1 SMC3 SPATS1 SPDL1 SPN SPOP SRC SSU72 STATH STIL STOML2 STT3A STX5 TADA2B TAF1C TAF5L TAP1 TBC1D5 TBL2 TCF7L2 TCP1 TENT4B TFAP4 TGFBR1 TGIF2-RAB5IF TICRR TIGD2 TIMM8B TLCD3B TLK1 TLR9 TM7SF3 TMEM131 TMEM147 TMEM278 TMPRSS11D TMUB2 TNFSF13B TP53BP1 TRIM32 TRIM47 TRIT1 TSC22D2 TSLIG3C TUBA8 TUBAL3 TUBB TUBD1 TUBE1 TUBGCP2 USP16 VAPA VBP1 VEZT VIM WARS2 WDR24 WDR33 WDR83OS WNK1 WSCD2 YARS2 YIPF2 YIPF3 YLPM1 YME1L1 ZBTB7A ZCRB1 ZMAT3 ZNF236

Column: mmc11.xlsx-Sheet1-symbol
Caption: found in the whole genome screen using 0.2 μM JQ1 (Figure 3B; Tables S9, **S10**)  Table S10. Mini-pool CRISPR Hits conferring sensitivity to HCT116 cells grown in 0.2 μM JQ1 compared to untreated (Q1 < -2 & RSA.Down < -2), related to Figure 3B -top left panel
Genes (12): ATP2C1 ELK3 FERMT2 FH H4C14 H4C15 MEAF6 NUAK2 TAF1 TCEA1 UBA5 ZFAT

Column: mmc5.xlsx-Sheet1-symbol
Caption: In addition, with 0.2 μM JQ1, editing of 314 genes conferred sensitivity (Figure 1B; **Table S4**)  Table S4. Whole genome CRISPR Screen Hits (314 hits) conferring sensitivity to HCT116 cells grown in 0.2 μM JQ1 compared to untreated (Q1 < -2 & RSA.Down < -2), related to Figure 1B -top left panel
Genes (309): AATF ACBD5 ADH4 AKAP1 AKIRIN2 ALDH3A1 ALKAL2 ALKBH6 ALPI ANGEL1 APOC2 ARHGDIA ARL6IP4 ATP2C1 ATP6V1C1 AVEN AXIN1 B3GNT6 B4GALNT3 BAZ2A BCAS2 BIRC5 BMS1 BPTF BTC C16orf89 C2orf66 C9orf50 CAB39 CALHM6 CAMSAP1 CASZ1 CCDC117 CCDC8 CCT6A CCT8L2 CDC37L1 CDC73 CDCA3 CDCA7 CDH22 CDKL3 CENPO CERS5 CFL1 CHD4 CHORDC1 CHSY3 CLEC4F CNR1 COASY CPA3 CSRNP2 CSTF1 CTDP1 CTDSPL2 CTR9 CTSE DDX4 DGAT1 DHCR24 DHDDS DHRSX DHX15 DHX57 DIMT1 DMAC2 DNAI2 DNAJB8 DNAJC17 DNTTIP1 DRD5 DTNB DUOXA2 DYNC1H1 ECD EIF2AK1 EIF2B1 EIF4ENIF1 ELL3 ELOF1 EML6 ENAH ENDOD1 ERAL1 ESRRA EXOSC5 FAIM2 FAM110B FAM110D FANCM FECH FERMT2 FH FKBP4 FLVCR1 FMO1 FRMD4B FUOM FUT4 FXYD5 FZD9 FZR1 GAB4 GABARAP GABPB1 GAR1 GBA2 GJD3 GMFB GNL3 GOLGB1 GPATCH4 GRHL3 H3C13 H3C2 HACD1 HCFC1 HDDC2 HINT2 HOXB8 HSPA9 IDH3G INTS10 IQCF6 ISCA1 JAM2 JPH1 KCNG3 KCNMB4 KDM2A KIT KLC4 KRT27 KRT73 KRTAP13-1 KRTAP24-1 KRTAP5-3 LACTB2 LARGE1 LARS1 LCE1E LCK LELP1 LENG1 LIN54 LIPT1 LIPT2 LRRC71 LRRN2 MAP1S MAP2K5 MBOAT2 MEAF6 MED20 MEF2C MEPCE MEPE MFAP1 MFF MGAT4B MMEL1 MRFAP1 MRPL38 MRPL58 MTCL2 MTG1 MYADML2 MYL4 MYOC MYPN NARS1 NCK2 NDEL1 NDFIP2 NDUFA10 NDUFAF3 NDUFC1 NELFA NFKBIE NINJ2 NOLC1 NTHL1 NUBP1 NUFIP2 NUMA1 NUP155 NUP205 NYNRIN OGFOD1 OGFR OTUD5 PADI1 PAK2 PARP3 PAXIP1 PCBP4 PDP1 PES1 PIK3IP1 PIMREG PISD PLCE1 PLEKHM1 PLXDC1 PNMA2 PNRC1 POLR3C POLR3D POPDC2 PPARGC1B PPM1G PPP1R35 PPP2R1B PRKCB PRMT6 PROK2 PSMA6 PSMB2 PSMC1 PTGDR2 PURG RAD9A RANBP9 RAPSN RASL10A RBM27 RCC1L RECK REPS2 RILPL1 RNF103 RNF112 RNF115 RP1L1 RPL27 RPS4X RRM1 RUBCNL RUNDC3B SCD5 SEC14L6 SERINC5 SHB SHISA9 SHROOM4 SKA3 SKIC3 SLC18B1 SLC22A15 SLC25A1 SLC25A19 SLC6A20 SMPD3 SNAPC3 SNRPA1 SNRPB2 SNRPF SPANXN3 SPG11 SPOCK1 SPTBN2 SPTBN4 SQSTM1 SRP9 STKLD1 STOML1 SUN3 SYNDIG1 TAF15 TBC1D31 TBC1D8 TBKBP1 TBX3 TDP2 THAP12 THRAP3 TIMCC TMEM132A TMEM165 TMEM44 TMIE TNFSF13 TNFSF15 TPSAB1 TRAF2 TRIM24 TSC22D4 TSEN15 TSPAN31 TSR2 TTC27 TTPAL TYW3 UBA5 UBXN1 UBXN2B UNC93A USP28 VMA21 WDR1 WDR76 WFDC10A WHAMM XKR4 YEATS2 YWHAG ZFAT ZNF143

Column: mmc9.xlsx-Sheet1-symbol
Caption: in the whole genome screen using 1 μM JQ1 (Figure 3A; Tables S7 and **S8**)  Table S8. Mini-pool CRISPR Hits conferring resistance to HCT116 cells grown in 1 μM JQ1 compared to untreated (Q3 > 2 & RSA.Up < -2), related to Figure 3A -top right panel
Genes (20): AFF1 ATP6AP2 EFR3A GET1 GLRX5 H1-4 HECTD1 LAMTOR2 LAMTOR4 MAP2K3 MAP3K4 MAPK14 MARS2 NUBPL RCC1L RPUSD4 SAMD4B SRP68 TUBE1 WDR24

Column: mmc3.xlsx-Sheet1-symbol
Caption: showed that editing of 425 genes conferred JQ1 sensitivity (reduced cell proliferation) (Figure 1B; **Table S2**)  Table S2. Whole genome CRISPR Screen Hits (425 hits) conferring sensitivity to HCT116 cells grown in 1 μM JQ1 compared to untreated (Q1 < -2 & RSA.Down < -2), related to Figure 1B -bottom left panel
Genes (422): ACO2 ACSM5 ACTG1 ACTR5 ACY3 ADSS2 AGFG1 AGK AGPAT2 AKIRIN2 ALKBH6 ANKRD17 AP2M1 AP2S1 ARHGAP31 ARHGAP32 ARID4B ARIH2 ARL15 ASPRV1 ATAD5 ATG13 ATG2A ATG9A ATM ATP2C1 ATP6V1A ATR ATXN1 ATXN7L1 AVEN B4GALT7 BAP1 BET1 BICDL1 BIRC2 BIRC6 BOD1L1 BRAP BTAF1 C1QTNF2 CAB39 CABIN1 CAND1 CAPN10 CARNMT1 CAVIN3 CBARP CCDC34 CCDC50 CCM2L CCT6A CD164L2 CD81 CDC37L1 CDC45 CDC73 CDK4 CDK5 CDK6 CELF1 CENPH CENPO CENPP CENPQ CENPU CEP350 CEP43 CFL1 CHCHD10 CHD1L CHD4 CHD8 CHRND CHST12 CKAP4 CLIP1 CLNS1A CNP COASY COPS3 COPS4 COPS6 COPS7B COPS8 COX17 CRACD CS CSDE1 CTDSPL2 CUL3 CYB5R4 CYP1B1 DAP DAZAP1 DDX27 DDX59 DDX6 DEPDC5 DGKD DHX29 DMTF1 DNAI2 DNAJC8 DNM2 DPAGT1 DPH1 DPY19L2 DR1 DSCC1 DTYMK DUSP5 ECT2 EDN2 EEF1B2 EIF4E2 EIF4ENIF1 ELAVL1 ELAVL4 ELOF1 ENPP7 EPC1 ERO1B ESF1 ETV5 EVI5 EWSR1 EXO1 FAM110D FAM117B FAM76A FANCM FBXW10 FDXR FERMT2 FH FIBP FKBP5 FMNL2 FOCAD FUS GAB2 GABPA GBA2 GCK GEMIN4 GGNBP2 GIGYF2 GNPTAB GPKOW GRAMD4 GTF2F1 GTF2H5 GTF3A H3-3B HAUS5 HCFC1 HHEX HIRA HMMR HTR1F ICE2 IFFO1 IFI30 ING3 INIP INTS10 INTS13 INTS14 INTS6 ITPKA ITPRIP ITPRIPL1 JAM2 JPH1 KCND3 KCTD10 KEAP1 KHSRP KIAA1671 KIF19 KLC4 KLK4 KRT40 KRTAP24-1 L1TD1 L3MBTL3 LEO1 LIPT1 LMCD1 LOXL4 LRWD1 LSP1 MACF1 MAEA MAGI2 MAP3K7CL MARK3 MAVS MBD2 MCM9 MEAF6 MEAK7 METTL27 MGAT4B MGAT5B MMS19 MOSPD3 MRFAP1 MRGBP MSL1 MSLN MSTO1 MT4 MUC22 MYLK3 MYO9B MYOC MYT1 MYT1L NAA25 NAA30 NAE1 NAMPT NARS1 NBAS NCOA4 NDUFB11 NELFA NELFB NF2 NFRKB NHSL1 NLGN2 NOD2 NOSIP NPAT NPC1 NPC1L1 NPRL3 NSL1 NT5C NUP205 NUP43 NUP62 NUP98 ODF2 OGA OTUD5 PAOX PARG PAXIP1 PCBP1 PCP2 PDCD10 PFDN2 PFN1 PHF8 PI4K2B PIGH POLR1H POLR3C PPCS PPIL1 PPM1A PPP1R12A PPP2R3C PPP6C PRODH2 PROK2 PRRC1 PSMD6 PSTK PTEN PTGES2 PTPA PTPRK PTRH2 RAB29 RAD51B RAD9A RASIP1 RBFOX2 RBM27 RGP1 RIC1 RNF20 RNF7 RPAP2 RPE RPL27 RPL9 RPLP2 RPS7 RSF1 RUBCNL SARNP SART1 SBNO1 SCAF8 SCNM1 SCYL1 SENP5 SEPSECS SGMS1 SGPP1 SHANK1 SHROOM1 SIAH1 SIGLEC9 SIVA1 SKIC2 SKIC3 SLBP SLC25A1 SLC25A10 SLC25A39 SLC25A41 SLC25A46 SLC34A1 SLC35A1 SLC4A2 SMAP2 SMG8 SMG9 SNAPC5 SNRNP27 SNRPB2 SNRPD2 SNRPF SOD2 SOX12 SOX4 SPIN3 SPINT1 SRCAP SRP9 STAG1 STOML1 STRAP STX18 SUB1 SURF2 SYCE1L SYF2 TAB1 TAF1 TAF11 TAF4 TAOK1 TARDBP TBPL1 TCEA1 TESK1 TEX19 TFRC THAP11 THAP12 THAP4 THRAP3 TIAL1 TIPRL TMED10 TMEM165 TMX1 TNFAIP8L2-SCNM1 TOMM70 TOPBP1 TP53TG3D TRA2B TRAF2 TRAPPC1 TRIP12 TRMT10B TROAP TSC1 TSC2 TSC22D3 TSR2 TTC1 TTYH1 TUBA4A TXNDC16 TXNL4A TXNRD1 UBA6 UBE2F UBE2K UBE2L3 UBR5 UCHL5 UCK1 UFD1 UNC50 UROD USF2 USP14 USP15 USP37 USP38 USP8 USP9X UVRAG VCF1 VPS9D1 WDR12 WDR7 WSCD2 XRCC1 YPEL5 YWHAE YWHAZ ZBED2 ZFAT ZFP64 ZNF335 ZNF395 ZNF506 ZNF680 ZNF687 ZPR1 ZZZ3

Column: mmc8.xlsx-Sheet1-symbol
Caption: resistance previously found in the whole genome screen using 1 μM JQ1 (Figure 3A; **Tables S7**)  Table S7. Mini-pool CRISPR Hits conferring sensitivity to HCT116 cells grown in 1 μM JQ1 compared to untreated (Q1 < -2 & RSA.Down < -2), related to Figure 3A -top left panel
Genes (24): AGPAT2 BRD2 CAB39 CDC37L1 CEP350 CEP43 CTDSPL2 DUSP1 DUSP5 GIGYF2 LEO1 OTUD5 PAXIP1 PPP2R3C PTEN RBM27 TCEA1 THAP12 TIPRL TMED10 TMEM165 TRAF2 YBX1 ZFAT
